Paper: PMC10972621
Source: Rummagene, which extracts columns of genes from supplementary tables. Genes are given as human symbols even where the study used another organism, and not in the table's order.

Column: jciinsight-9-173337-s080.pdf-6-cells
Genes (17): AHCY, CCDC92, CTPS1, EEF1A2, FABP6, FAM162B, GNG4, HPCA, IGFBP2, KIF5C, MFAP4, MTHFD2, MYCN, PPP1R17, PYCR1, RFLNA, ZNF664

Column: jciinsight-9-173337-s080.pdf-6-cells_1
Genes (25): AHCY, BCAT1, CCDC92, CPE, CTPS1, EEF1A2, FABP6, FAM162B, GCSH, GNG4, HPCA, IGFBP2, KCNQ2, KIF5C, MFAP4, MTHFD2, MYCN, NEUROD1, PPP1R17, PYCR1, RFLNA, RHOBTB3, TMEM97, TRAP1, ZNF664

Column: jciinsight-9-173337-s081.xlsx-Table_S3-Table_S3_Gene_list_used_for_cell_annotations
Genes (10): CA1, GATA1, GYPA, HBA1, HBA2, HBB, HBD, HBG1, SMIM1, TFRC

Column: jciinsight-9-173337-s081.xlsx-Table_S3-Unnamed_1
Genes (12): CXCR3, IL3RA, IRF4, IRF7, LILRA4, PDC, PPP1R14B, PTCRA, RAB11FIP1, RUBCN, SOX4, TSPAN13

Column: jciinsight-9-173337-s081.xlsx-Table_S3-Unnamed_2
Genes (7): BANK1, BTG1, CD79A, CD79B, IGLL5, MS4A1, VPREB3

Column: jciinsight-9-173337-s081.xlsx-Table_S3-Unnamed_3
Genes (6): C1QA, C1QB, C1QC, CSF1R, GPR34, MS4A4A

Column: jciinsight-9-173337-s081.xlsx-Table_S3-Unnamed_4
Genes (10): CSTA, EREG, FCN1, LYZ, S100A8, S100A9, THBS1, TKT, TSPO, VCAN

Column: jciinsight-9-173337-s081.xlsx-Table_S3-Unnamed_5
Genes (6): CD1C, CLEC10A, COXFA4L3, INSIG1, PKIB, PPA1

Column: jciinsight-9-173337-s081.xlsx-Table_S3-Unnamed_6
Genes (6): FGFBP2, GNLY, KLRB1, KLRD1, NKG7, PRF1

Column: jciinsight-9-173337-s081.xlsx-Table_S3-Unnamed_7
Genes (5): CD8A, CD8B, GZMA, GZMH, PTPRC

Column: jciinsight-9-173337-s081.xlsx-Table_S3-Unnamed_8
Genes (5): CCR7, CD3D, CD3E, CD4, SELL

Column: jciinsight-9-173337-s081.xlsx-Table_S3-Unnamed_9
Genes (9): CCL20, CCR6, CD4, IL17A, IL17F, IL2, RORA, RORC, TNF

Column: jciinsight-9-173337-s081.xlsx-Table_S3-Unnamed_10
Genes (7): CTLA4, FOXP3, RTKN2, SOD1, TIGIT, TNFRSF18, TNFRSF4

Column: jciinsight-9-173337-s081.xlsx-Table_S3-Unnamed_12
Genes (7): CD34, IGLL1, PRSS57, SOX4, SPINK2, SSBP2, STMN1

Column: jciinsight-9-173337-s081.xlsx-Table_S3-Unnamed_14
Genes (6): CD19, HMGB1, HMGN2, MKI67, SMC2, SMC4

Column: jciinsight-9-173337-s081.xlsx-Table_S3-Unnamed_15
Genes (7): CAMP, CXCR1, CXCR2, LCN2, LTF, MMP8, S100P

Column: jciinsight-9-173337-s081.xlsx-Table_S3-Unnamed_17
Genes (5): CDK4, HAND2, KCNQ2, PHOX2B, STMN2

Column: jciinsight-9-173337-s081.xlsx-Table_S4-Table_S3_Signature_gene_list
Genes (28): BATF, BTLA, CD244, CD38, CREM, CTLA4, CXCL13, ENTPD1, EOMES, FOXP1, HAVCR2, LAG3, LAYN, MYO1E, MYO7A, NR4A1, NR4A2, NR4A3, PARK7, PDCD1, PHLDA1, PRDM1, SNAP47, TBX21, TIGIT, TOX, VHL, WARS1

Column: jciinsight-9-173337-s081.xlsx-Table_S5-Table_S5_Metastatic_signature_genes; jciinsight-9-173337-s081.xlsx-Table_S5-Unnamed_4; jciinsight-9-173337-s082.xlsx-F5B-Table_S5_Metastatic_signature_genes; jciinsight-9-173337-s082.xlsx-F5B-Unnamed_3; jciinsight-9-173337-s082.xlsx-S6A-Table_S5_Metastatic_signature_genes; and 1 more
Genes (43): AHCY, ATF5, B4GALT2, BCAT1, CCDC92, CD163L1, COPRS, CPE, CPLX1, CTPS1, CTXN1, CYYR1, EEF1A2, FABP6, FAM162B, FASN, FBLN1, FNDC5, GCSH, GNG4, HPCA, IGF2BP1, IGFBP2, KCNQ2, KIF5C, MFAP4, MTHFD2, MYCN, NCS1, NEUROD1, PDZD11, POLR3D, POPDC3, PPAT, PPP1R17, PRTFDC1, PYCR1, RCOR2, RFLNA, RHOBTB3, TMEM97, TRAP1, ZNF664

Column: jciinsight-9-173337-s081.xlsx-Table_S6-Unnamed_3; jciinsight-9-173337-s082.xlsx-F5I-Unnamed_3
Genes (6): CD24, DLK1, DLL3, FGF2, MMP2, VEGFA

Column: jciinsight-9-173337-s081.xlsx-Table_S6-Unnamed_4; jciinsight-9-173337-s082.xlsx-F5I-Unnamed_4
Genes (8): CD44, FGFRL1, ITGAV, NOTCH1, NOTCH2, NOTCH4, RET, SIGLEC10

Column: jciinsight-9-173337-s082.xlsx-F1C-features_plot
Genes (48): ACTA2, C1QA, C1QB, C1QC, CD19, CD1C, CD34, CD3D, CD3E, CD79B, CD8A, CD8B, CLEC9A, CPA3, CTLA4, DCN, EGFL7, FCER1A, FCN1, FOXP3, FXYD3, GNLY, HILPDA, IRF4, IRF7, KLRD1, KRT18, KRT8, LDHA, LUM, MKI67, MS4A1, MT1M, MYH11, NKG7, RAMP2, RGS5, RNASE1, S100A8, S100A9, SMC4, TIGIT, TNFRSF18, TPSAB1, VEGFA, VWF, XBP1, XCL1

Column: jciinsight-9-173337-s082.xlsx-F1D-features_plot
Genes (5): CDK4, HAND2, KCNQ2, MDK, PHOX2B

Column: jciinsight-9-173337-s082.xlsx-F2B-features_plot
Genes (26): AQP9, AZU1, C1QA, C1QB, CD14, CD1C, CD9, CLEC10A, CMTM2, CTSS, ELANE, FCER1A, FCER1G, FCGR3A, FCGR3B, IFITM3, LCN2, LTF, LYZ, MKI67, MPO, PGLYRP1, SELL, SIGLEC10, STMN1, VNN2

Column: jciinsight-9-173337-s082.xlsx-F2E-features_plot
Genes (8): AQP9, CAMP, CMTM2, CSF3R, LTF, MMP9, S100P, VNN2

Column: jciinsight-9-173337-s082.xlsx-F2G-Unnamed_0; jciinsight-9-173337-s082.xlsx-S3D-Unnamed_0
Genes (252): ABCA13, ABTB1, ACSL1, ACTB, ACTG1, ADGRG3, ADISSP, ADSS2, ALOX5, ALOX5AP, ANP32E, ANPEP, ANXA1, ANXA2, ANXA3, APLP2, ARG1, ARPC3, ARPC5, ARRB2, ATP5MC2, ATP5MC3, AZU1, BAZ2B, BCL6, BLOC1S1, BOD1L1, BPI, BTF3, C5AR1, CALM1, CALR, CAMP, CCDC85B, CCDC88A, CCDC88B, CCPG1, CD177, CD24, CD63, CD74, CDA, CDC42SE1, CEACAM8, CEBPB, CEBPE, CELF2, CENPF, CFL1, CFLAR, CHI3L1, CITED4, CLEC11A, CLIC1, CMTM2, CNN2, COMMD6, CORO1A, COTL1, COX4I1, COX7B, COX8A, COXFA4, CPNE3, CPPED1, CRISP3, CST3, CTSD, CTSG, CYBA, CYBB, CYP4F3, CYSTM1, DBI, DDT, DDX17, DDX60L, DEFA3, DEFA4, DEK, DENND3, DYNLL1, EEF1B2, EEF1D, EIF3A, EIF3F, ELANE, EMB, FBXL5, FCER1G, FCGR2A, FCGR3B, FCN1, FOLR3, FPR1, FRAT2, FTH1, FXYD5, GAPDH, GCA, GMFG, GNAS, GRN, GSN, GYG1, H2AZ2, H3-3B, HCLS1, HCST, HK3, HLA-C, HLA-DPA1, HLA-DRA, HLA-DRB1, HMGB2, HNRNPA2B1, HNRNPD, HNRNPU, HP, HSP90AA1, HSP90AB1, HSP90B1, HSPA1A, HSPA6, HSPD1, ICAM3, IFITM2, IFNGR1, IFRD1, IRF1, ITGAM, ITGAX, ITM2B, JAK1, JAML, KDM6B, KLF2, LAMTOR4, LAPTM5, LBR, LCN2, LCP1, LDHA, LGALS1, LILRA5, LPGAT1, LRRK2, LSP1, LST1, LTA4H, LTF, LYZ, MACROH2A1, MBP, MEGF9, MGAM, MGST1, MIS18BP1, MKI67, MME, MMP25, MMP8, MMP9, MNDA, MPO, MS4A3, MS4A6A, MSRB1, MYH9, MYL6, NASP, NCF1, NKG7, NOP53, NPM1, NUCB2, OLFM4, ORM1, PABPC1, PADI4, PFN1, PGD, PGLYRP1, PHC2, PICALM, PKM, PLBD1, PRAM1, PRELID1, PREX1, PSMB9, PTGES3, PYGL, RACK1, RAN, RBM3, RETN, RFLNB, RGL4, RIPOR2, ROCK1, RTN3, S100A10, S100A12, S100A6, S100A8, S100A9, S100P, SAMHD1, SERBP1, SET, SLC11A1, SLC25A5, SLPI, SNRPD1, SNRPE, SNRPF, SP110, SPI1, SSR4, STEAP4, STK17B, STOM, SUB1, SYNE1, SYNE2, TCIRG1, TCN1, TFF3, TMEM154, TMPO, TMSB10, TMSB4X, TOMM7, TSPO, TUBA1A, TUBA1B, TUBB, TUT7, TXNIP, TYROBP, UBA52, UBB, UGCG, UQCRH, VAMP8, VASP, VCAN, VIM, VNN2, ZEB2, ZFP36L2

Column: jciinsight-9-173337-s082.xlsx-F3B-features_plot
Genes (18): CCR7, CD4, CD69, CD8A, CTLA4, FGFBP2, FOXP3, GZMB, GZMH, GZMK, IFNG, IL2RA, NKG7, PRF1, SELL, TNF, TNFRSF18, TNFRSF4

Column: jciinsight-9-173337-s082.xlsx-F3C-Unnamed_0; jciinsight-9-173337-s082.xlsx-F3C-Gene
Genes (116): ABHD17A, ACTB, ACTG1, ADGRG1, AHNAK, ANXA1, ARHGDIB, ARL4C, ASCL2, ATP5MC2, ATP5MC3, B2M, BBLN, BIN2, BTF3, C12orf75, C1orf21, CALM1, CAST, CCND3, CD226, CD320, CD47, CD52, CD99, CDC42SE1, CEP78, CES1, CFL1, CLIC3, COX6B1, CTSW, CX3CR1, DBI, DOK2, DSTN, EEF1A1, EFHD2, EMP3, FCGR3A, FGFBP2, FGR, FLNA, GLUL, GNLY, GTF3A, GZMB, GZMH, H3-3A, HMGN3, HOPX, IFITM2, ITGAM, ITGB1, ITGB2, KLF2, KLRD1, KLRG1, LAIR1, LGALS1, LITAF, LSP1, MSN, MTSS1, MYL12A, MYL12B, MYL6, MYO1G, MYOM2, NACA, NDUFB2, NDUFB7, NKG7, OSTF1, PAXX, PFN1, PLAC8, PLEK, PPIA, PRF1, PRMT2, PRSS23, PTGER2, RAC2, RAP1B, RIPOR2, S100A10, S100A11, S100A4, S100A6, S1PR1, S1PR4, S1PR5, SCP2, SERF2, SH3BGRL3, SH3BP5, SPN, SSBP3, SUMO2, TAGLN2, TBX21, TGFB1, TMSB10, TMSB4X, TOB1, TPST2, TPT1, TSC22D3, TSPO, TTC38, UBB, UCP2, XBP1, YWHAQ, ZEB2

Column: jciinsight-9-173337-s082.xlsx-F4D-features_plot
Genes (26): AOAH, CCR7, CD3D, CD69, CD7, CD8A, CD8B, CXCR4, CXCR6, FCGR3A, GZMB, GZMH, HAVCR2, IL2RB, KLRB1, KLRK1, PDE4D, PPM1L, PRF1, SELL, SPON2, SPTSSB, SYNE2, TCF7, XCL1, ZEB2

Column: jciinsight-9-173337-s082.xlsx-F4H-features_plot
Genes (8): CD24, CD34, CD38, CD79A, CD83, IGLL1, MKI67, SELL

Column: jciinsight-9-173337-s082.xlsx-S3B-features_plot; jciinsight-9-173337-s082.xlsx-S3C-features_plot
Genes (8): CD177, MMP25, MMP8, MMP9, OLR1, PROK2, S100P, VEGFA

Column: jciinsight-9-173337-s082.xlsx-S3E-features_plot
Genes (6): CD163, CDKN1C, FOLR2, NR4A1, TCF7L2, TREM2

Column: jciinsight-9-173337-s082.xlsx-S4C-Unnamed_0
Genes (9): EOMES, HAVCR2, LAG3, NR4A1, NR4A2, NR4A3, PDCD1, PDCD11, TOX

Column: jciinsight-9-173337-s082.xlsx-S4C-features_plot
Genes (8): EOMES, HAVCR2, LAG3, NR4A1, NR4A2, NR4A3, PDCD1, TOX

Column: jciinsight-9-173337-s082.xlsx-S5A-features_plot
Genes (6): FCGR3A, KLRC1, NCAM1, NKG7, TBX21, ZBTB16

Column: jciinsight-9-173337-s082.xlsx-S5C-features_plot
Genes (24): BANK1, CD27, CD38, CD69, CD99, DEPP1, DNTT, FCER2, IL7R, JCHAIN, LEF1, MKI67, MME, MS4A1, PECAM1, RAG1, RAG2, SEC11C, SOX4, SPN, TCL1A, TOP2A, VPREB3, ZBTB32
